Paper: PMC11846823
Source: Rummagene, which extracts columns of genes from supplementary tables. Genes are given as human symbols even where the study used another organism, and not in the table's order.

Column: 18_2025_5601_MOESM2_ESM.xlsx-TargetScanHuman_8_0-Table_S1_TargetScan8_0_miRNA-128-3p_predicted_targets
Genes (980): ABCA1 ABCB9 ABHD17B ABL2 ACER2 ACOT11 ACTA2 ACVR1C ACVR2A ADAM10 ADAM19 ADAMTS10 ADAMTSL1 ADCY2 ADCY3 ADCY6 ADCYAP1R1 ADGRG6 ADORA2B AFAP1 AFF3 AFF4 AGFG1 AGFG2 AGO2 AGO3 AGPAT3 AGRN AK2 AK4 AKIRIN1 ALDH1L2 ALDH4A1 ALG9 AMD1 AMER2 AMMECR1L ANK2 ANO6 APBA2 APEX1 APLNR APPBP2 ARFGAP2 ARFGEF1 ARHGAP1 ARHGAP12 ARHGAP21 ARHGEF11 ARHGEF37 ARID1B ARID2 ARID4B ARL8B ARPP21 ARRDC4 ARSG ARX ASAP1 ATL3 ATP2B1 ATP8A1 ATP9A ATXN10 ATXN3 AXIN1 B3GNT7 BAG2 BAHD1 BAZ2B BBX BCL3 BCORL1 BDP1 BEND3 BEND4 BEX3 BGN BICC1 BLTP1 BMI1 BMP2K BMP3 BMPR2 BRPF3 BRSK1 BRSK2 BRWD3 BTG2 C11orf87 C19orf81 C1orf21 C1orf52 CA10 CA12 CA7 CABLES2 CABP1 CACNA1A CACNA2D3 CACNG2 CACYBP CADM1 CAMK1D CAPZA1 CASC3 CATSPERG CBFA2T3 CBFB CBX5 CCAR2 CCDC120 CCDC28B CCDC50 CCDC6 CCDC71 CCDC85C CCDC88A CCDC88C CCDC92 CCM2 CCN4 CCNG1 CCNJ CCNK CCNY CCT3 CD2AP CD34 CDC6 CDH11 CDH24 CDH5 CDH6 CDIP1 CDK18 CDON CDS1 CDYL2 CEMIP CEP128 CEP135 CFAP20 CHKA CHRM2 CHST1 CITED2 CKAP4 CLCN3 CLCN5 CLCN6 CLPP CLSTN2 CLVS2 CNNM2 CNOT1 CNOT6 CNOT7 CNR1 COL11A2 COL26A1 COL27A1 COL3A1 COLGALT2 COLQ COMMD3-BMI1 CORO1C CPD CPEB3 CPEB4 CREB1 CREBRF CRKL CRTC1 CSDC2 CSE1L CSF1 CSRNP1 CSRP2 CTDSP2 CTDSPL CTDSPL2 CTH CXADR CYB561D1 CYP39A1 CYRIB DAB2IP DAZAP2 DCAF7 DCC DCP1A DCP2 DCUN1D1 DCUN1D4 DCX DDAH1 DDI2 DDX6 DFFA DGKI DIRAS2 DKK2 DLG2 DLGAP3 DLK1 DLL4 DNAJB1 DNAJC13 DOCK11 DOT1L DPY19L3 DROSHA DRP2 DST DTNA DTX1 DTX4 DUSP5 DVL2 DYNLL2 E2F3 E2F6 E2F7 EBF3 ECE1 EDAR EDEM3 EDRF1 EEIG1 EEPD1 EFNA2 EFNB2 EFR3A EHD3 EHF EIF2S2 EIF5 ELAVL2 ELFN2 ELL2 ELMO1 ELOVL4 ELOVL6 EML1 EN1 EN2 ENAH EPB41 EPB41L1 EPB41L4A EPHB2 ERC2 ERG ERMP1 ERP44 ESS2 EYA1 EYA4 FAAP100 FADS1 FAM133B FAM13A FAM177A1 FAM184A FAM193B FAM222A FAM222B FAM78A FBLN2 FBRSL1 FBXO33 FBXW7 FCHSD1 FGD6 FGF14 FIGN FLRT3 FOSB FOXB1 FOXN3 FOXO4 FOXP2 FOXP4 FOXQ1 FRMD4A FRMPD3 FRYL FUBP1 FUBP3 FURIN FXR2 FZD3 GAB1 GABBR2 GABRA6 GAD1 GALNT3 GALNT7 GAREM1 GATA2 GATAD2A GCC1 GCC2 GDF11 GFPT1 GFPT2 GIMAP6 GLIPR2 GLRA2 GLTP GMPS GNG12 GNS GOLM1 GPAM GPD2 GPR135 GPR174 GRB2 GREB1L GREM1 GRIA1 GRIK3 GRIN2B GRIN2D GRM5 GSK3B GSPT1 GTF2A2 GUCY1A2 H3-3B HAO1 HAPLN1 HBEGF HCN4 HECTD1 HEG1 HGF HIC1 HIP1 HIPK2 HIPK3 HIVEP3 HLX HMGB3 HNRNPF HOXA10 HOXA13 HOXA5 HOXA9 HOXB8 HOXC6 HSD17B8 HSP90AA1 HSPD1 HYCC1 HYCC2 IFFO2 IGLON5 IGSF3 IKZF1 IKZF2 IKZF5 IL6ST ILDR2 ING5 INO80D INSM1 INSR IPO7 IRF4 IRS1 IRS4 ISL1 ITCH ITGA2 ITGA5 ITPKC ITSN2 JAG1 JCHAIN JMJD1C JOSD1 KAT7 KBTBD8 KCMF1 KCNA1 KCNA6 KCNAB1 KCND3 KCNJ3 KCNJ6 KCNK10 KCNK12 KCNK2 KCNMB4 KCNN3 KDM3A KDM7A KIAA0232 KIAA1549 KIAA1549L KIF5B KIF5C KIRREL1 KLF3 KLF4 KLHDC8A KLHL18 KLHL31 KMT2A KMT2C KPNA3 KPNA6 KSR1 LARP4 LBH LCOR LDLR LETMD1 LGI2 LHX1 LIFR LIMK1 LIN28A LIN7A LMBR1L LMTK2 LMX1B LONRF1 LOX LPCAT1 LRAT LRATD2 LRRC10B LRRC55 LRRFIP1 LSAMP LSM12 LYPD3 LZTS3 MAFG MAN1A1 MAN2A1 MANEAL MAP2K7 MAP3K2 MAP4K5 MAPK1 MAPK10 MAPK14 MAPK6 MAPK8IP3 MAPKAPK3 MAPRE2 MARCHF8 MARCKS MATN3 MBD5 MBOAT2 MBTD1 MCF2L MDFI MDGA1 MDM4 MDN1 MED1 MED12L MED13 MED13L MED14 MEGF11 MEIS2 MEPCE MET MFHAS1 MFSD2A MGAT1 MGAT4B MIEF1 MIER2 MIER3 MINPP1 MIPOL1 MKNK2 MLLT10 MMD MME MNT MOB1B MOSMO MOSPD3 MPP2 MPPED2 MSANTD3-TMEFF1 MSI1 MSI2 MSL1 MSN MSTN MTA3 MTDH MTMR12 MTMR4 MTSS2 MTURN MXI1 MYBL1 MYEF2 MYH15 MYOCD MYT1 N4BP1 NAA15 NAA50 NABP1 NAIF1 NALF1 NALF2 NAV2 NAV3 NBEAL1 NCAM1 NCAN NCBP3 NCOA1 NCOA7 NDST1 NDUFS4 NEBL NEDD4 NEK2 NEK6 NEO1 NETO1 NETO2 NEURL1B NEURL4 NEUROD6 NF1 NFASC NFAT5 NFATC1 NFE2L2 NFIA NFIB NFX1 NGFR NGLY1 NHS NIBAN1 NIPAL4 NIPBL NKX3-2 NLN NOL4 NOVA1 NPAS3 NPEPPS NPR1 NPTX1 NPTX2 NR1D2 NR2F2 NR2F6 NR5A2 NRARP NRBF2 NREP NRK NRP2 NRXN1 NSD1 NT5C1A NTN1 NUS1 NXF1 NXT2 OAF ONECUT2 OPA1 ORC5 OTUD7A OTULIN OTX2 PAIP2 PAK2 PALM2AKAP2 PAPPA PAX6 PAX9 PCDH1 PCDH9 PCM1 PCNX1 PCP4L1 PDE10A PDE1B PDE1C PDE3A PDE3B PDE7B PDE8B PDGFRA PDHX PDIA5 PDLIM4 PDPK1 PDS5B PEAK1 PEDS1 PEDS1-UBE2V1 PELI2 PELI3 PFKM PGAP1 PGM2L1 PHAF1 PHB1 PHF20 PHF6 PHLPP2 PIK3C2A PIK3CA PIK3R1 PITPNM2 PKIA PLAG1 PLAGL1 PLAGL2 PLEKHA3 PLEKHH1 PLEKHH2 PLEKHM1 PLK2 PLPP3 PLPPR1 PLPPR5 PLXNC1 PLXND1 PNISR POGLUT1 POGZ POM121C POU2F1 POU2F3 POU3F3 PPARG PPARGC1A PPFIA2 PPIF PPIG PPM1E PPME1 PPP1CC PPP1R9A PPP2R1B PPP4C PRDM12 PRDM16 PRICKLE1 PRKD1 PRR12 PRR3 PSEN1 PTBP2 PTCHD1 PTGR3 PTPN4 PTPN5 PTPN9 PTPRB PTPRT PURA QKI RAB11FIP1 RAB14 RAB20 RAD51D RAD54L2 RAI14 RAP1B RAPGEF2 RARA RASA2 RASGEF1B RBBP6 RBM12B RBP2 RCAN2 RCOR3 RELN REPS2 RERE RET RETREG3 RFFL RGL2 RIMS3 RIPOR2 RLIM RND3 RNF125 RNF141 RNF144A RNF146 RNF38 RNGTT ROBO1 RORA RORB RPGRIP1L RPL36A-HNRNPH2 RPN1 RPS6KA5 RPS6KB1 RRAS RREB1 RSBN1 RSBN1L RUFY3 RUNX1 RXRA RYBP SACK1F SALL4 SAMD10 SAMD12 SAMD9L SAMTOR SASH1 SATB2 SCAI SCYL3 SEC24A SEC61A1 SEMA6A SEMA6D SEMA7A SERTAD2 SET SETD7 SFMBT2 SFPQ SFRP1 SGMS1 SGPP1 SH2D3C SH3BGRL2 SH3PXD2A SH3RF1 SHANK3 SHISA6 SHOC2 SIK1 SIPA1L3 SIRT1 SIX1 SKOR1 SLC10A7 SLC22A23 SLC24A4 SLC25A29 SLC35F1 SLC35F3 SLC38A4 SLC39A11 SLC39A13 SLC5A3 SLC6A1 SLC6A6 SLC7A11 SLC8A1 SLC9A7 SLCO3A1 SLIT1 SLITRK3 SLK SMAD2 SMAD9 SMAP1 SMARCA2 SMCR8 SMG1 SNAP25 SNX12 SNX18 SOCS5 SOCS6 SORL1 SOS1 SOWAHA SOX11 SOX6 SP1 SP2 SP4 SPATA2 SPINDOC SPRY2 SPRY3 SPTY2D1 SREK1 SRGAP2 SRL SRP72 SRSF1 SS18 SS18L1 SSH1 ST14 ST6GALNAC3 ST8SIA4 STAG1 STEAP3 STIM2 STIMATE STK24 STK32A STK32B STK35 STK38L STK39 STK40 STOX2 STRN4 SUCO SUZ12 SV2A SYDE1 SYNDIG1 SYT1 SYT2 SYT7 SZRD1 TACC1 TADA1 TAF4 TANC2 TBC1D22B TBC1D25 TBC1D4 TBC1D9B TCEANC2 TCF4 TCIM TENT4A TET1 TFAM TFEB TGFBR1 TGFBR3 THRB TIAL1 TLK2 TLNRD1 TLX1 TMBIM6 TMCC1 TMED5 TMEFF1 TMEM132E TMEM151B TMEM170B TMEM178B TMEM229A TMEM248 TMEM25 TMEM266 TMEM64 TMEM91 TMSB10 TMTC2 TMX1 TNIK TNPO1 TNR TNRC18 TOM1L2 TPD52L2 TPPP TRABD TRAPPC8 TRERF1 TRIM23 TRIP4 TRMT2A TRPV3 TSC1 TSPAN14 TSPAN9 TSTD2 TTC28 TTC39A TTC9 TUB TXLNG TXNIP UBA2 UBE2E2 UBE2E3 UBE2F UBE2N UBE2V1 UBE2W UBN2 UBR1 UBR5 UBXN7 UGCG UGT8 ULK1 UNC13C UNC80 UNKL UPF1 URGCP USP42 USP46 USP49 VANGL1 VANGL2 VAV3 VCAN VCF1 VEGFC VGLL3 VPS4B VSIR VWC2 VWC2L WASHC4 WBP1L WDFY2 WDTC1 WEE1 WIPF2 WNK1 WNK3 WNT3A WSB1 XIRP2 XPR1 YPEL2 YPEL3 YWHAB ZBTB20 ZBTB34 ZBTB37 ZBTB39 ZBTB42 ZC3H12B ZC3H12C ZC3H12D ZCCHC24 ZEB1 ZFHX3 ZFHX4 ZFP36L1 ZFP36L2 ZHX1 ZKSCAN2 ZMAT3 ZNF236 ZNF24 ZNF275 ZNF385A ZNF462 ZNF516 ZNF608 ZNF618 ZNF638 ZNF652 ZNF664 ZNF704 ZNF800 ZNF827 ZNRD2 ZZZ3

Column: 18_2025_5601_MOESM3_ESM.xlsx-Sheet1-Table_S2_Genes_known_to_be_involved_in_ferroptosis_Driver_Suppressor_Marker_Unclassified_gene_screened_out_using_FerrDb
Genes (488): ABCC1 ABCC5 ABHD12 ACADSB ACO1 ACOT1 ACSF2 ACSL1 ACSL3 ACSL4 ACVR1B ADAM23 ADAMTS13 ADIPOQ AEBP2 AGPAT3 AGPS AHCY AIFM2 AKR1C1 AKR1C2 AKR1C3 AKT1S1 ALB ALDH3A2 ALOX12 ALOX12B ALOX15 ALOX15B ALOX5 ALOXE3 AMN ANGPTL7 ANO6 AQP3 AQP5 AQP8 AR ARF6 ARRDC3 ASAH2 ASNS ATF2 ATF3 ATF4 ATG13 ATG16L1 ATG3 ATG4D ATG5 ATG7 ATM ATP5MC3 ATP6V1G2 AURKA BACH1 BAP1 BCAT2 BECN1 BEX1 BID BMAL1 BNIP3 BRD2 BRD3 BRD4 BRD7 BRDT BRPF1 CA9 CAMKK2 CAPG CARS1 CAV1 CBR1 CBS CCDC6 CD44 CD82 CDC25A CDCA3 CDH1 CDKN1A CDKN2A CDO1 CEBPG CFL1 CGAS CHAC1 CHMP1A CHMP5 CHMP6 CHP1 CIRBP CISD1 CISD2 CISD3 CLTRN COPZ1 COX4I2 CP CPEB1 CREB1 CREB3 CREB5 CS CTSB CXCL2 CYB5R1 CYBB CYGB CYP4F8 DAZAP1 DCAF7 DDIT3 DDIT4 DDR2 DECR1 DHODH DLD DNAJB6 DPEP1 DPP4 DRD4 DRD5 DUOX1 DUOX2 DUSP1 ECH1 EGFR EGLN2 EGR1 EIF2AK4 EIF2S1 ELAVL1 ELOVL5 EMC2 ENO3 ENPP2 EPAS1 ETV4 EZH2 FABP4 FADS1 FADS2 FANCD2 FAR1 FBXW7 FGF21 FH FLT3 FNDC5 FOXO4 FTH1 FTL FTMT FURIN FXN FZD7 G6PD GABARAPL1 GABARAPL2 GABPB1 GALNT14 GCH1 GCLC GDF15 GJA1 GLRX5 GLS2 GOT1 GPAT4 GPT2 GPX2 GPX4 GRIA3 GSK3B GSTM1 GSTZ1 HAMP HAVCR1 HBA1 HCAR1 HDDC3 HELLS HERPUD1 HIC1 HIF1A HILPDA HMGB1 HMOX1 HNF4A HRAS HSD17B11 HSF1 HSPA5 HSPB1 IDH1 IDH2 IDO1 IFNA1 IFNA10 IFNA13 IFNA14 IFNA16 IFNA17 IFNA2 IFNA21 IFNA4 IFNA5 IFNA6 IFNA7 IFNA8 IFNG IL1B IL33 IL6 INTS2 IREB2 ISCU JDP2 JUN KDM3B KDM4A KDM5A KDM5C KDM6B KEAP1 KIF20A KLF2 KLHDC3 KLHL24 KMT2D KRAS LAMP2 LCE2C LCN2 LGMN LIFR LIG3 LONP1 LPCAT3 LPIN1 LRRFIP1 LURAP1L LYRM1 MAFG MAP1LC3A MAP3K11 MAP3K14 MAP3K5 MAPK1 MAPK14 MAPK3 MAPK8 MAPK9 MAPKAP1 MARCHF5 MDM2 MDM4 MEF2C METTL14 MFN2 MGST1 MIB1 MIB2 MICU1 MIOX MLLT1 MLST8 MMD MMP13 MPC1 MS4A15 MT1G MT3 MTCH1 MTDH MTF1 MTOR MUC1 MYB MYCN NCF2 NCOA3 NCOA4 NDRG1 NEDD4 NEDD4L NF2 NFE2L2 NFS1 NGB NNMT NOS2 NOX1 NOX3 NOX4 NOX5 NQO1 NR1D1 NR1D2 NR4A1 NR5A2 NRAS NT5DC2 NUPR1 OSBPL9 OTUB1 OXSR1 P4HB PANX1 PANX2 PAQR3 PARK7 PARP1 PARP10 PARP11 PARP12 PARP14 PARP15 PARP16 PARP2 PARP3 PARP4 PARP6 PARP8 PARP9 PCK2 PDK4 PDSS2 PEBP1 PEDS1 PEX10 PEX12 PEX2 PEX3 PEX6 PGD PGRMC1 PHF21A PHKG2 PIEZO1 PIK3CA PIR PLA2G6 PLIN2 PLIN4 PML POM121L12 POR PPARA PPARD PPARG PPP1R13L PRDX1 PRDX6 PRKAA1 PRKAA2 PRKCA PROK2 PROM2 PRR5 PSAT1 PTEN PTGS2 PTPN18 PTPN6 QSOX1 RARRES2 RB1 RBMS1 RELA RGS4 RICTOR RIPK1 RPL8 RPTOR RRM2 SAT1 SCD SCP2 SELENOI SELENOS SENP1 SESN2 SETD1B SIAH2 SIRT1 SIRT2 SIRT3 SIRT6 SLC11A2 SLC16A1 SLC1A4 SLC1A5 SLC25A28 SLC2A1 SLC2A12 SLC2A14 SLC2A3 SLC2A6 SLC2A8 SLC38A1 SLC39A14 SLC39A7 SLC3A2 SLC40A1 SLC7A11 SLC7A5 SMAD7 SMG9 SMPD1 SNCA SNX4 SNX5 SOCS1 SOX2 SP1 SQSTM1 SRC SREBF1 SREBF2 SRSF9 SRXN1 STAT3 STEAP3 STING1 STK11 STMN1 SUV39H1 TAFAZZIN TBK1 TERT TF TFAM TFAP2A TFAP2C TFR2 TFRC TGFB1 TGFBR1 TIMM9 TIMP1 TLR4 TMBIM4 TMSB4X TMSB4Y TNFAIP3 TOR2A TP53 TP63 TRIB2 TRIB3 TRIM21 TRIM26 TRIM46 TSC1 TSC22D3 TTPA TUBE1 TXN TXNIP TXNRD1 TYRO3 UBC ULK1 ULK2 USP11 USP35 USP7 VCP VDAC2 VDR VEGFA VLDLR WIPI1 WIPI2 WWTR1 XBP1 YAP1 YTHDC2 YWHAE YY1AP1 ZEB1 ZFP36 ZFP69B ZNF419
